Paper: PMC8626493
Source: Rummagene, which extracts columns of genes from supplementary tables. Genes are given as human symbols even where the study used another organism, and not in the table's order.

Column: 41392_2021_787_MOESM2_ESM.xls-Sheet1-Table_S2
Caption: the progression of NPC, we analyzed RNA sequencing (RNA-seq) data of 113 NPC patients (GSE10**2**)  Supplementary Table 2
Genes (380): AARS1, ABL1, ACACA, ACADSB, ACOX2, ACTR3, ADM2, AFF1, AGAP1, AKNA, ALDH18A1, ALDH1L2, ALKBH5, ANAPC1, ANGPTL4, ANGPTL6, ANK2, ANKRD1, ANKRD11, ANP32B, ARID5B, ARL6IP5, ARPC5L, ASAH1, ASCC2, ASNS, ATF3, ATF4, ATF5, ATF6, ATL2, ATP6V1G1, BCAR1, BCAT2, BDNF, BEND6, BLTP3A, BNIP1, BOLA1, BTF3L4, CABP1, CALCOCO1, CALCRL, CAMSAP1, CARS1, CASP4, CAST, CAV1, CD276, CDH24, CEBPG, CHAC1, CILK1, CLIC4, CLU, CNOT1, CNPY2, COL18A1, COXFA4L2, CP, CRYBG3, CSRP1, CTH, CTSB, CTSD, CUL2, CXADR, CXCL3, CYP1B1, DDC, DDIT3, DDIT4, DEGS2, DHRS7, DHX57, DNAJB12, DPF2, DPYSL2, DUS4L, DUSP5, DUSP6, DUT, DYSF, ECHS1, EDEM3, EHBP1L1, EIF1, EIF2S2, EIF3C, EIF4EBP1, EIF4G2, EMILIN1, EMP2, ENO2, ENTPD5, EPRS1, EPS8, ERH, ERLIN1, ERRFI1, ETF1, ETS1, F3, FADS3, FAM135A, FBXL2, FBXO11, FBXO31, FCER1G, FGF21, FLNC, FOXRED1, FTH1, GAA, GABARAPL1, GARS1, GHITM, GNG5, GNPNAT1, GOLIM4, GOT1, GPAM, GPT2, GPX4, GRB10, GSK3A, GSTO1, GTPBP2, GTPBP4, GZF1, H2AZ1, HAX1, HDAC8, HERPUD1, HMOX1, HNRNPA3, HSPA5, HTATIP2, HTRA1, IARS1, ID1, IER2, IFI44, IL17RC, IL1R1, IL23A, INPP4B, INSR, IP6K2, IPMK, ITGB5, ITM2B, JAGN1, JDP2, KDM5A, KDM6B, KIF13B, KLF4, KRTAP3-1, KRTCAP2, LARS1, LCN2, LEPROTL1, LGALS3, LGALS8, LIMS1, LLPH, LMBRD1, LMO4, LONP1, LOX, LRP1, LRRK1, LSG1, LSM14A, LTBP3, MACROD1, MAGED2, MANEA, MARS1, MAT2B, MAZ, MBD4, MCM2, METTL9, MID1IP1, MMP19, MRAS, MRPL13, MTHFD1L, MTHFD2, MTM1, MTTP, MYCBP2, NAAA, NARS1, NDFIP2, NDRG1, NF1, NFE2L1, NFKB1, NFU1, NGF, NIPBL, NME2, NOSIP, NR4A2, NRBF2, NRIP2, NT5E, NUCLEOLIN, NUPR1, OPTC, OSMR, OSTN, OTUB2, PACSIN2, PAFAH1B2, PALMD, PAQR3, PAX8, PCK2, PDAP1, PDE1A, PDE4DIP, PEDS1, PER2, PER3, PFDN1, PHF10, PHF21A, PHGDH, PHYHD1, PIBF1, PIK3R1, PLA2G12A, PLD1, PLEKHH3, PNRC2, POP5, PPP1R15A, PPP1R15B, PPP2R5A, PRDM15, PRKG2, PSAT1, PSMC2, PTBP1, PTN, PTPN2, PTPN21, PTPRS, PWWP2A, PYCR1, RAD21, RAI1, RALGAPB, RAN, RBM39, RBM4, RCC2, RECQL4, RELN, RHOQ, RNF114, RPA3, RPL13A, RPL7, RPS6KA2, RSBN1, RUNX3, RUVBL2, S100A4, SACK1F, SAMD8, SARS1, SCPEP1, SDCBP, SEMA6D, SERPINF1, SERTAD2, SESN2, SH3BP5L, SHMT2, SIPA1L1, SLC16A14, SLC19A2, SLC1A4, SLC1A5, SLC20A1, SLC25A28, SLC25A39, SLC35B4, SLC38A2, SLC38A7, SLC3A2, SLC41A3, SLC6A9, SLC7A11, SLC7A5, SLC9A9, SNAI2, SNRK, SNRNP35, SNX12, SNX33, SPATS2, SPEN, SPRED1, SQSTM1, SRPK1, SRSF1, STAR, STARD5, STC2, STEAP1, STK40, SURF6, SYNJ2, TAB2, TACC2, TAF15, TAF5, TAGLN2, TARS1, TBC1D9B, TBPL1, TGIF1, TLCD2, TMEM11, TMEM154, TMEM74, TMTC2, TNFAIP2, TNKS, TNPO1, TOR3A, TPX2, TRAF3IP2, TRHR, TRIB3, TRIM24, TRIM66, TSC22D3, TSLP, TSPAN5, TSPYL4, TTC23, TTC27, TXNIP, UBA3, UBA6, UBE2G2, UBE2L3, UBR2, UBR4, UQCRC2, UQCRQ, USP11, USP2, USP36, VAC14, VARS1, VLDLR, VPS54, WARS1, WARS2, WDR27, WLS, XPOT, YARS1, YLPM1, YPEL3, YWHAG, YWHAZ, ZBTB7B, ZC3H18, ZC3HAV1, ZFC3H1, ZYG11B
